Source: Rummagene, which extracts columns of genes from supplementary tables. Genes are given as human symbols even where the study used another organism, and not in the table's order.

Genes (59): AEBP1, ANXA6, ATP5MC2, ATP5PB, C1R, C2CD3, CALD1, CCDC3, CLU, COX5B, COXFA4, CRIP2, EID1, EIF1, EIF3C, FRG1, GBP5, GDI1, GPX3, GSTA1, HADHA, IER2, LGALS1, LGALS3BP, MAP1LC3B, MED9, METTL21A, MT-ND4, MT-ND4L, N4BP2L2, NACA, NDUFA9, OBSL1, OPHN1, PPDPF, RILPL2, RPL10, RPL14, RPL35A, RPL36, RPL7, RPLP1, RPS10, RPS11, RPS12, RPS21, RPS9, SELENOM, SEMA4D, SERPING1, SPARCL1, SSB, STMN1, TCEAL4, TMBIM6, TPR, UBA52, UBB, UQCRC2
Column: 13048_2026_2220_MOESM4_ESM.xlsx-Aged_vs_Young-Supplementary_Table_S2a_Differentially_expressed_genes_identified_in_aged_versus_young_oocytes

Genes (151): ACSL6, ACTA2, AEBP1, ANKRD10, ANXA6, ARHGAP8, ATF6, ATP5MF, ATP5PO, BCDIN3D, BRAF, BTF3, C1R, C2CD3, CASR, CCT3, CCT8, CD59, CEP135, CFLAR, CHCHD2, CHST12, CIRBP, CNBP, CNN1, COPS6, COX5B, COX6C, CYB5R3, CYBC1, DNAJA1, DNAJC21, DSTN, EEF1D, EID1, EIF1, EIF4A2, EPHX1, FAM110D, FBXO21, FKBP1A, FRG1, FTH1, GOSR1, GPX1, GSTA1, H3-3A, HADHA, HSP90AA1, HSPD1, IER2, IRGM, JAZF1, KNTC1, L2HGDH, LANCL3, LOC102724594, LRRC7, LRRC75A, MACF1, MBOAT1, MED9, MEMO1, METTL21A, MRFAP1, MS4A4E, MT-ATP6, MT-ATP8, MT-CO1, MT-CO3, MT-ND4, MT-ND5, MYH11, MYL9, NABP1, NACA, NDUFA9, NEDD4, NME2, NUDC, OPHN1, OR52I1, ORC6, PEBP1, PIAS1, PLTP, PPDPF, PPHLN1, PPP1R7, PRELP, PSMG4, REL, RGSL1, RPL13A, RPL14, RPL15, RPL18, RPL21, RPL22, RPL24, RPL29, RPL30, RPL34, RPL35A, RPL36, RPL39, RPL7, RPL8, RPL9, RPLP2, RPS10, RPS12, RPS21, RPS24, RPS27A, RPS3A, RPS6, RPS7, RPS8, RPS9, RPSA, SCUBE1, SEC62, SELENOM, SEMA4D, SLC25A6, SLC43A2, SOD1, SPARCL1, SPC25, SPDYE1, SPDYE16, SPIN3, SPPL2A, SRP14, SRSF7, STMN1, TAGLN, TBC1D15, TF, TPM2, TPR, TRIM56, UBA52, UBB, UBC, UBE2D3, YPEL5, YWHAZ, ZC3H11D, ZNF718
Column: 13048_2026_2220_MOESM4_ESM.xlsx-C1_vs_C0-Supplementary_Table_S2b_Differentially_expressed_genes_identified_in_C1_versus_C0_oocyte_subclusters

Genes (7): ARMCX3, ATRX, DKC1, PQBP1, RPL10, TCEAL4, UXT
Column: 13048_2026_2220_MOESM5_ESM.xlsx-Supplementary_Table_S3-Unnamed_5

Paper: PMC13749640
